Paper: PMC8261504 (part 124 of 183)
Source: Rummagene, which extracts columns of genes from supplementary tables. Genes are given as human symbols even where the study used another organism, and not in the table's order.

Column: ADVS-8-2101458-s006.xlsx-S_Table_8_1_TCGA-Unnamed_121
Caption: Supporting Table 8.1  Click here for additional data file
Genes (937): AASDH, ABCD1, ABCE1, ACAA1, ACAA2, ACP1, ACSL3, ACTA1, ACTG2, ACTRT1, ADA2, ADCY9, ADD3, ADH1A, ADRM1, AHNAK, AHSA1, AHSP, AIPL1, AK5, AKNAD1, AKR1C3, AKT1, ALDOA, AMER2, AMFR, AMOT, ANGPTL2, ANKRD22, ANKRD35, ANKRD50, ANKRD55, ANOS1, AP1S1, AP5Z1, APOD, APOM, APP, ARFGAP2, ARHGAP11A, ARHGAP44, ARHGAP6, ARHGEF11, ARHGEF6, ARID1A, ARL16, ARL4A, ARMCX1, ARPP21, ARRDC3, ARSG, ASNS, ASPH, ASPM, ATAD1, ATAD2, ATL3, ATP2A2, ATP5F1C, ATP5F1D, ATP5PO, ATP6V0A2, ATP6V1G1, ATXN1, ATXN10, AURKA, AURKB, AVIL, AXIN2, AZI2, BAIAP2, BBS12, BCKDHB, BCL2L1, BCL7B, BHLHE40, BMI1, BMP5, BMP7, BRSK2, BSG, BTG3, BUB1, BUB1B, C11orf58, C15orf62, C1orf54, C6orf118, CACNA1C, CALU, CANT1, CAPN1, CAPNS1, CASK, CASP6, CATSPER2, CAVIN3, CBL, CBY1, CCDC120, CCDC9, CCDC90B, CCDC9B, CCL18, CCNA2, CCNB1, CCND2, CCNE1, CCNE2, CCNF, CCNG2, CCNI, CCPG1, CD1C, CD300C, CD36, CD38, CD40, CD99, CDC14A, CDC25B, CDC42EP3, CDC45, CDC7, CDH17, CDH3, CDH5, CDIP1, CDK4, CDK6, CDO1, CDS1, CEBPE, CELF2, CENPM, CEP19, CERS6, CFAP119, CFAP221, CGGBP1, CHAD, CHEK1, CHI3L1, CHRDL2, CHST6, CKB, CLDN2, CLDN4, CLEC5A, CLK3, CLPTM1, CLU, CMC2, CMSS1, CMTM7, CNDP2, CNFN, CNOT2, COL1A1, COL4A4, COL4A6, COL5A1, COQ5, CORO1C, COX6B2, CREM, CRYL1, CS, CSAD, CSF2RB, CST3, CTLA4, CTSG, CTSO, CXCL1, CXCL12, CXCL2, CXXC4, CXXC5, CYB5A, CYCS, CYP19A1, DACT1, DAPP1, DARS1, DBI, DCTN4, DDR2, DEFB127, DENND4B, DEPP1, DHCR7, DHFR, DHH, DHX15, DIPK1B, DLGAP2, DMD, DMTN, DNAJC1, DNAJC9, DNASE2B, DNM2, DNMT3A, DNTTIP2, DOK4, DPM3, DPP4, DRG2, DSCC1, DSE, DSG2, DUSP2, DVL3, E2F1, EBF1, ECHS1, ECT2, EEF1B2, EEF1D, EFHC1, EGFR, EID1, EIF1AX, EIF2S1, EIF4EBP1, ELOC, ELOVL2, ELOVL4, EMC9, ENO3, ENOSF1, ENPP3, EPHA2, EPS15, EPS8, ERRFI1, ESF1, ESPL1, ETV1, EXOC3, EXOC6, EXOSC8, F2, F2R, FA2H, FAAP20, FABP4, FABP7, FAS, FAXDC2, FBLN2, FBXO9, FCGR2A, FGF10, FGF12, FGF13, FGF17, FGF7, FGFR1, FGFR3, FGG, FHOD3, FILIP1L, FKBP5, FLNA, FLRT2, FOS, FOSL2, FOXA2, FOXO1, FPR1, FSCN1, FUT7, GAB2, GABRA1, GADD45B, GADD45GIP1, GAK, GALE, GALK1, GALNT12, GATA1, GBP4, GCAT, GCK, GDI2, GEMIN2, GEMIN6, GFM1, GGCX, GGTA1, GIGYF2, GJA1, GJA9, GLDC, GLRX, GLS, GLUD2, GMDS, GNA13, GNL1, GNPNAT1, GPD1L, GPM6A, GPRC5A, GRAMD1C, GRHL2, GRIK2, GRINA, GRSF1, GSK3B, GSTA4, GTF3C2, GTSE1, GUCD1, GZMA, H1-8, H2AC20, H2AC6, H2AZ1, H2BC13, H2BC5, H3C12, H4C13, H4C2, H4C3, H4C4, H4C6, HACD3, HADH, HAP1, HAS2, HAT1, HCAR2, HDAC7, HEG1, HEPACAM, HES6, HGF, HIBADH, HIF1A, HIGD1A, HIKESHI, HINT1, HLA-DMA, HLA-DQA1, HMG20B, HMGA1, HMGB2, HMMR, HNRNPA2B1, HNRNPC, HOPX, HOXD10, HPRT1, HPSE, HSD17B1, HSP90AB1, HSPA5, HSPA9, HSPB3, HSPD1, HSPE1, ICAM1, ICAM2, ICAM5, ICOS, ID1, ID3, IDH2, IDH3G, IDS, IER2, IFIH1, IFIT1, IFITM1, IGF1, IGFBP2, IGFBP3, IGSF3, IHH, IL15RA, IL2RG, IL32, IL3RA, IL6, IMPA2, INPPL1, INSIG1, IPO7, IRF1, IRF2, IRF4, IRF8, IRGQ, IRX1, ISG20, ITGA3, ITGA6, ITGB1, JAG1, JARID2, JUNB, KATNB1, KCNE4, KCNH2, KCNJ15, KCNJ8, KCNK1, KCNMB1, KCTD12, KDR, KIF11, KIF12, KIF1B, KIF23, KIF5C, KIR2DL3, KLK6, KLRG1, KNTC1, KPTN, KRAS, KRT14, KRT4, KRT80, KSR1, LAMA4, LAMB1, LAMP1, LANCL1, LARP4, LCE3C, LEF1, LETMD1, LGALS2, LHX3, LIF, LIM2, LIPA, LIPH, LONP1, LOXL2, LPCAT4, LRP4, LRP5, LRP8, LRRC59, LRRC7, LSM2, LTBP1, LY6E, MAB21L2, MAD2L1, MAGEA6, MAMDC2, MANEAL, MAOA, MAP3K1, MAP3K11, MAP3K4, MAPK14, MAPKAPK3, MAPKBP1, MARCKSL1, MARVELD3, MAST4, MATN3, MAU2, MBNL1, MCHR1, MCM2, MCM4, MCM5, MDM4, MED11, MED29, MED7, MEF2D, MELK, MEOX2, MEP1B, MFAP4, MGAT4C, MGMT, MIMS1, MINPP1, MITF, MKKS, MKNK1, MLEC, MLLT11, MLLT3, MLN, MMP16, MMP9, MPHOSPH9, MPO, MRPL12, MRPL22, MRPL9, MSMO1, MSN, MSRB2, MT-ND2, MT1A, MTHFD1, MTNR1B, MUC15, MXRA5, MYBL2, MYCN, MYH11, MYL9, MYLK, MYO1E, MYO5A, MZF1, NAMPT, NAPA, NAXE, NBEA, NDE1, NDUFB2, NDUFS7, NEK6, NENF, NEU3, NFKB1, NHERF1, NINL, NLRP11, NLRP6, NMT1, NMU, NONO, NPC1, NR1D2, NR1H2, NR1H3, NR1H4, NR4A1, NRG1, NRP1, NRXN3, NSMF, NUCKS1, NUFIP1, NUP133, NUP153, NUP85, NUPR1, NUSAP1, NXN, OAS1, OBI1, OGN, OPN1MW, OR10G7, OR10T2, OR1C1, OR2T3, OR6K6, ORC6, OSBPL11, OSBPL1A, OSER1, OSM, OXT, PAGR1, PAIP1, PAK6, PALB2, PAPPA, PARPBP, PARVA, PATZ1, PBXIP1, PC, PCDHGC5, PCMT1, PCNA, PCP4, PCSK6, PCTP, PDCD6IP, PDE1B, PDE1C, PDE2A, PDE4B, PDE4D, PDE6D, PDE8B, PDGFA, PDP2, PDS5A, PECAM1, PEG3, PER2, PEX3, PGM2, PGPEP1, PHC1, PHF3, PHLDA1, PHTF2, PIGQ, PIK3CD, PIK3R1, PIK3R3, PINK1, PKMYT1, PKNOX1, PKP1, PLA2G15, PLA2G2A, PLAUR, PLCB2, PLCB3, PLD1, PLEKHA3, PLOD1, PLOD2, PLP2, PLPP3, PLXDC1, PMM1, PNP, PNPLA8, POLD4, POLR1A, POLR1C, POLR3K, POMC, PON2, POU2AF1, PPP1R13B, PPP2CB, PPP2R2C, PRC1, PREP, PRKACB, PRKCE, PRKCG, PRR16, PRSS22, PSMB10, PSMB5, PSMB8, PSMC1, PSMC3IP, PSMD11, PSMD3, PSMD4, PSMD6, PTGER3, PTGER4, PTGES3, PTGFRN, PTK2, PTP4A1, PTP4A2, PTP4A3, PTPRE, PYGB, R3HDM1, RAB27A, RAB31, RAB6B, RABGAP1, RAD23A, RAD50, RAN, RAP1A, RAP2B, RAPGEF2, RASL10A, RASSF2, RBBP6, RBBP7, RBFOX2, RBM4, RBM43, RBMS1, RBP4, RDX, RECQL4, REL, REP15, RETREG1, REXO4, RFX7, RGS19, RHOQ, RIN1, RLF, RND2, RNF19B, RNF2, RO60, ROCK2, RPL15, RPL27A, RPL35, RPLP1, RPS16, RPS19BP1, RPS25, RPS28, RPS6, RPS6KB1, RPS7, RPS8, RRAS, RRM1, RRS1, RWDD1, RXYLT1, S100A16, SAXO6, SCAF11, SCAF8, SCG5, SCMH1, SCNN1A, SCTR, SDC3, SDCBP, SDHD, SDS, SEC23IP, SELENOP, SEMA3E, SEMA4G, SEMA6D, SEMG2, SENP5, SEPHS1, SERPINF1, SERPING1, SERTAD2, SFMBT2, SFRP2, SGO2, SGPL1, SH3BGRL3, SH3GL2, SH3GLB2, SHCBP1, SHOC2, SIAH2, SIRAL1, SIRPA, SIX2, SKIL, SKP2, SLC14A1, SLC16A3, SLC22A17, SLC25A13, SLC25A43, SLC2A1, SLC2A3, SLC35B2, SLC35C1, SLC38A1, SLC38A10, SLC38A4, SLC39A14, SLC39A4, SLC6A2, SLC6A8, SLC7A8, SLIT2, SMAD6, SMC4, SMDT1, SMG9, SMPDL3B, SMUG1, SMURF2, SNAI1, SNAP23, SNRK, SNRNP70, SNRPB2, SNRPD1, SNRPF, SOX1, SP4, SPAG4, SPAG5, SPARCL1, SPART, SPCS1, SPIN1, SPINK2, SPRED1, SPRY2, SPRYD4, SPSB2, SPTBN1, SPTSSA, SRD5A2, SRGAP1, SRSF11, SRSF2, SRSF6, SSBP2, SSR4, SSTR2, SSTR4, ST3GAL4, ST3GAL6, STAC3, STAT1, STEAP3, STIM1, STK17A, STMN2, STON2, STX1A, SUCO, SUGT1, SUSD6, SVIL, SYT5, SYTL1, TACC3, TARDBP, TAX1BP3, TCF19, TCF7, TDP2, TEC, TENT5B, TGIF2, TGM5, THBD, THBS1, THUMPD1, TIA1, TIAM1, TIPARP, TK1, TLCD3B, TMEM106C, TMEM123, TMEM268, TMEM38B, TMEM45A, TMEM86B, TMOD2, TNC, TNFRSF4, TNKS, TOB1, TOM1L1, TOP2B, TOX3, TPD52L1, TPM1, TPM3, TRAIP, TRIM13, TRIM32, TRIO, TRIP11, TRIQK, TSC2, TSG101, TSHZ3, TSPAN7, TSTD1, TTC33, TUBA1A, TUBA1B, TUBB2B, TWF1, TXLNA, UBA52, UBE2C, UBE2D2, UBE2D3, UBE2Q1, UBE2QL1, UBN1, UBXN1, UBXN4, UCK2, UHMK1, UHRF2, UROS, USP22, USP9X, UTP6, VCPKMT, VDAC3, VDR, VEGFA, VIM, VPS26C, VPS53, VRK1, VSIR, VSTM4, VWA1, VWF, VXN, WASL, WDR90, WEE1, WFDC5, WIF1, WIPF1, WNT10A, WNT4, WWP1, XRCC5, ZC3H13, ZC3H7B, ZFAND5, ZNF16, ZNF184, ZNF202, ZNF25, ZNF318, ZNF43, ZNF521, ZNF547, ZNF658, ZNF691, ZNRF1, ZPBP, ZSCAN10, ZXDB

Column: ADVS-8-2101458-s006.xlsx-S_Table_8_1_TCGA-Unnamed_122
Caption: Supporting Table 8.1  Click here for additional data file
Genes (939): ABAT, ABCA3, ABCC5, ABCC8, ABHD16A, ABHD17A, ABHD17C, ABHD6, ACKR3, ACLY, ACSBG1, ACSS2, ADAMTS2, ADD3, ADORA2B, ADRM1, AEN, AFF3, AFP, AGO2, AKT2, ANGPT1, ANK2, ANKH, ANKRA2, ANKRD22, ANO10, ANP32B, ANXA3, ANXA4, ANXA6, AP1AR, AP3D1, APBB1IP, APLP2, APOB, APOBEC3C, ARAP3, AREG, ARFGEF1, ARHGAP10, ARHGAP19, ARHGEF17, ARHGEF2, ARHGEF3, ARID3A, ARL13B, ARL5A, ARMCX3, ARPC1B, ASPDH, ASPG, ASPM, ASS1, ATAD1, ATF3, ATG101, ATG5, ATP11A, ATP1B1, ATP2B1, ATP6V1C1, ATP6V1E1, ATXN1, ATXN2L, AURKA, B3GALNT1, B3GNT2, B4GALT5, B4GALT6, BAG2, BBLN, BCAP31, BCAT2, BCL2L11, BCL2L2, BCL3, BDH2, BEX1, BFSP1, BHLHE40, BID, BMP2K, BMP7, BMPER, BMPR1A, BOK, BRCA2, BRIP1, BUD23, BZW1, C16orf54, C1GALT1C1, C22orf39, C2orf72, C7orf33, CACTIN, CACYBP, CALM2, CALY, CAMK2G, CAPN3, CAPRIN1, CAT, CBL, CBLB, CBY2, CCDC190, CCDC3, CCDC80, CCDC88A, CCL2, CCL22, CCL5, CCNA2, CCNB2, CCND1, CCNE2, CCNG1, CCNL1, CCR6, CCR8, CD163, CD24, CD244, CD302, CD37, CD44, CD58, CD7, CD99, CDC123, CDC20, CDC40, CDC42EP2, CDC42EP3, CDC6, CDCA8, CDK1, CDK10, CDK13, CDK2, CDK2AP2, CDV3, CDYL, CEBPB, CEMIP, CENPA, CENPF, CENPH, CENPI, CENPU, CFAP95, CFAP97, CHAF1A, CHD1L, CHD8, CHI3L1, CHORDC1, CHST11, CHST4, CIDEB, CISD1, CKLF, CKS2, CLDN11, CLDN12, CLDN2, CLDN22, CLEC4M, CLEC7A, CLN8, CLTRN, CLU, CLVS1, CMBL, CNPY2, COL3A1, COL4A5, COL6A1, COMMD2, COPG1, COX6A2, COX6B2, COX7B, CPS1, CPT1B, CPT2, CRABP1, CRHBP, CRIM1, CSF2RA, CST3, CTBP2, CTNNA1, CTSC, CUL9, CXADR, CXCL2, CXCL5, CXCR4, CYP26B1, CYP2C18, DCTN3, DDR2, DDX49, DDX60, DEFB129, DLGAP5, DMAC2, DNAJB6, DNAJC16, DNAJC6, DNMBP, DOK3, DPP3, DPP6, DPYD, DPYSL2, DQX1, DRG1, DSTN, DTNA, DUSP12, DUSP7, E2F6, EDARADD, EEF1E1, EFNB2, EFS, EFTUD2, EGFL6, EGFR, EIF2AK3, EIF2B1, EIF3A, EIF5B, ELL, ELOVL1, ELOVL6, ENOX1, EPB41, EPB41L5, EPDR1, EPHX4, ERCC1, ERLIN1, ERO1A, ERP44, ETS1, ETV1, EXO1, EYA3, F13A1, F2RL1, FAAP100, FADS1, FADS3, FAIM, FANCE, FBN1, FBN2, FBXL7, FCER2, FERMT1, FGB, FGD6, FGF13, FGF16, FGF6, FGFR3, FIRRM, FITM1, FKBP1A, FLT3LG, FMO3, FNBP1L, FNDC3B, FNIP2, FOLR1, FOXL2, FPR2, FRAT2, FRMD4B, FRS2, FRZB, FSTL5, FTCD, FTSJ1, FUBP1, FUT9, FXR2, FYCO1, FZD2, G3BP1, GABRA2, GALE, GALK2, GALNT12, GALNT2, GATA2, GCDH, GCNT1, GDF1, GDF5, GFOD1, GFUS, GGA2, GGNBP2, GHRH, GIGYF2, GIPC2, GLG1, GLMP, GLRX, GLUL, GMFB, GNA13, GNAI1, GNG13, GNL3, GNMT, GOLGA4, GOLT1B, GP1BB, GPC4, GPC6, GPER1, GPNMB, GPR108, GPR160, GRAMD2A, GRIA1, GRIK3, GRK3, GRN, GSN, GSTA4, GSTZ1, GTF2F2, GTPBP3, H1-1, H2BC1, H2BC3, H2BW2, H4C14, H4C4, H4C5, H4C6, H4C9, HADHB, HCAR2, HDAC9, HEBP1, HELLS, HES1, HES6, HGS, HIF1A, HIPK1, HLA-A, HLA-B, HLA-DMA, HLA-DPB1, HMGB3, HMMR, HMOX1, HNRNPA1, HOXA2, HOXB13, HOXC13, HPSE2, HS3ST4, HSPA4L, HSPA9, HTRA1, ICOS, ID2, IDH1, IDH3B, IFIT2, IFITM2, IGFBP5, IGFBP7, IKBKE, IL15, IL1R2, IL3, IL7R, IMMT, IMP4, INPP5D, IQGAP2, IRF2, IRF2BP2, IRF4, ITGA2B, ITGA7, ITGA9, ITGAL, ITGB7, ITPKB, JAM2, JMJD1C, JPH1, JUNB, KANK1, KCNA5, KCNB1, KCNH1, KCNMA1, KCNN4, KCTD11, KEL, KHK, KIAA0513, KIF13B, KIF1B, KITLG, KLF15, KLHL9, KLK6, KMT5A, KRT17, KRT35, KRTAP20-1, LAGE3, LAMC1, LARP1, LAS1L, LCP1, LDAF1, LDLRAD4, LEPROT, LGALS4, LIF, LMNA, LMO2, LOC728392, LPXN, LRFN3, LRIF1, LRIG1, LRIG3, LRP1, LRRC17, LSM5, LUM, LURAP1L, LY96, MACF1, MAD1L1, MAFF, MAFK, MAN1A1, MAOA, MAP1B, MAP2K4, MAP4K2, MAPK1, MAPK8, MAPK8IP2, MAZ, MBD4, MBD5, MDH1, MDM2, MEN1, MET, METTL5, MFAP5, MGP, MGST1, MIEN1, MINK1, MKLN1, MKRN3, MLLT1, MMP3, MNAT1, MOGAT2, MORN3, MRPL51, MRPS35, MRPS7, MSI2, MSMO1, MT-ND3, MT1B, MT2A, MTERF4, MTMR12, MTMR6, MTPN, MTRF1, MUC16, MUC20, MYC, MYCL, MYH13, MYLIP, MYO9B, N4BP2L1, N4BP2L2, NADK2, NANOS1, NAPG, NAV2, NAXD, NBL1, NCAPG, NCAPH, NCBP2, NDUFA6, NDUFS2, NDUFV3, NEB, NEK8, NELFA, NET1, NEU1, NFATC2, NFU1, NFYA, NID1, NID2, NIPBL, NLGN2, NOCT, NOD2, NOLC1, NONO, NOS1, NPM1, NPR1, NPW, NPY, NR1D1, NR1H4, NR4A2, NRCAM, NREP, NT5C3A, NTM, NUDT7, NUP205, NUP214, NUP37, NXPE3, OPLAH, OR10X1, OR1A2, OR1S1, OR2B6, OR2W3, OR6N1, ORC1, ORMDL2, OSBPL3, OTUD5, OTX1, OXA1L, OXTR, P4HA2, P4HB, PAFAH2, PAK4, PARD6A, PAX6, PCLAF, PCYT1A, PDCD2, PDCD6, PDE10A, PDE8A, PDGFC, PDGFRB, PDHB, PDIA4, PDK1, PDK3, PDLIM3, PDLIM7, PDPK1, PDYN, PEG10, PELI1, PEPD, PERP, PFDN2, PGM1, PGRMC1, PIAS1, PIAS2, PIAS3, PIBF1, PIGG, PIK3CB, PIK3R2, PIK3R3, PIM1, PKHD1, PKIA, PLA2G4A, PLAAT4, PLAGL1, PLAT, PLCB4, PLCG2, PLD3, PLK2, PLK3, PLOD2, PLSCR1, PLXNA2, PMP22, PNPLA6, POGZ, POLR3D, PPARD, PPBP, PPIF, PPM1D, PPP1R3C, PPP1R3D, PPP2CA, PPP3CB, PPT1, PRDX2, PRDX6, PRIM2, PRKAA2, PRKCB, PRKCD, PRKCI, PRKG1, PRLR, PROKR1, PROM1, PRR18, PSAT1, PSMA1, PSMA5, PSMB10, PSMB7, PSMB9, PSMC1, PSMC2, PSMC3IP, PSMD13, PSMD14, PSMD2, PSMD4, PSMD5, PSMD6, PSME3, PTBP1, PTGER4, PTGFRN, PTK6, PTOV1, PTP4A3, PTPRG, PVRIG, PXDN, QKI, QRICH1, RAB1A, RAB21, RAB31, RAB32, RAB40B, RAD17, RAD23B, RAD54L, RAMP3, RAP1B, RARA, RARG, RARS1, RASL11B, RASL12, RB1CC1, RBBP4, RBM19, RBM22, RBM38, RBM42, RBMS2, RBX1, RECQL, RECQL4, RECQL5, REEP1, RET, RFXANK, RGCC, RGS10, RHAG, RHBDL3, RHOH, RHOJ, RIMKLB, RIMS4, RIPK3, RIT2, RNF11, RNF121, RNF123, RNF138, RNF41, RNF5, ROCK1, RPL14, RPL18A, RPL26L1, RPL31, RPP30, RPS24, RPS26, RPS6KB1, RPS7, RPS9, RRAD, RRAS, RRAS2, RRM1, RRM2B, RRP1B, RSKR, RTCA, RTF1, RUVBL1, RXFP4, S100A6, SACM1L, SASH3, SAV1, SAXO6, SCAF8, SCARB2, SCD, SCN4B, SCN7A, SCNN1G, SDC1, SDHA, SEMA3D, SENP8, SERPINB3, SERPINE1, SF3B2, SFN, SGMS1, SH3GL2, SHC4, SIAH1, SIGLEC15, SIK1, SIPA1L2, SLC15A2, SLC16A6, SLC17A5, SLC22A15, SLC24A3, SLC25A39, SLC25A6, SLC2A3, SLC2A4, SLC30A1, SLC35D1, SLC37A1, SLC38A2, SLC39A4, SLC49A3, SLC52A2, SLC6A8, SLC7A6, SMAD3, SMARCAD1, SMDT1, SMIM14, SMNDC1, SMOX, SMTN, SNAP25, SNAPC5, SNCB, SNED1, SNRPA, SNRPD1, SNRPN, SNTA1, SOD2, SOS2, SOX10, SOX2, SOX4, SPAG5, SPATA24, SPC25, SPDL1, SPOCK1, SPON1, SPRED2, SPTBN2, SRD5A1, SREBF1, SRI, SRSF1, SRSF3, SSH3, ST3GAL6, ST6GAL1, STAMBP, STARD13, SULT1C2, SUMF2, SUMO1, SYNE2, TACC1, TACC3, TACSTD2, TAF15, TAF7, TALDO1, TBC1D12, TBC1D13, TBXT, TCF19, TCIM, TERF1, TES, TEX101, TEX15, TF, TGFA, TGFB1I1, TGFB2, THAP8, THUMPD3, TIAM1, TIMELESS, TIMM23, TIMM50, TIMP3, TJP2, TLCD4, TM4SF1, TM6SF1, TMA16, TMCC1, TMEM161A, TMEM164, TMEM204, TMEM248, TMEM40, TMEM45A, TMF1, TMSB15A, TMX4, TNFAIP6, TNFRSF10A, TNFRSF14, TNFRSF1B, TNFRSF25, TNFSF9, TOP2A, TOPBP1, TOX3, TP53BP1, TRADD, TRAK1, TRAPPC6A, TREM2, TRIM3, TRIM32, TRIM47, TRIP13, TRMT2A, TSGA10, TSHB, TSPAN18, TSPAN8, TSPY1, TSTD1, TTLL11, TUBB2A, TUBB6, TULP4, TUSC3, TXN, TXNDC5, TXNL1, TXNRD3, TYMS, UBA7, UBE2G2, UBE2L6, UBE2N, ULBP1, UMPS, UNC93B1, USP32, USP49, USP6NL, UST, VAV1, VCAM1, VCAN, VEGFC, VHL, VIM, VSTM1, VWC2, VWF, WASF2, WFDC2, WNT10B, WT1, WWC3, XBP1, XPO1, YBX1, YDJC, YIPF2, ZC3HAV1L, ZFP69B, ZFYVE27, ZG16B, ZIK1, ZMYND11, ZNF12, ZNF135, ZNF180, ZNF263, ZNF556, ZNF699, ZZZ3

Column: ADVS-8-2101458-s006.xlsx-S_Table_8_1_TCGA-Unnamed_123
Caption: Supporting Table 8.1  Click here for additional data file
Genes (946): AAAS, AARS1, ABCC3, ABCG5, ABHD5, ABI2, ABLIM1, ACADVL, ACAT1, ACBD4, ACHE, ACSL1, ACTG1, ACTR1A, ACTR1B, ACTR6, ADAM8, ADCY8, ADD3, ADO, ADRA1D, ADRB2, AEN, AFDN, AFF1, AFP, AGPAT4, AHCTF1, AK3, AKR1C4, ALDH2, ALDH3A2, ALDOB, ALOX12, ALPL, ANGPTL6, ANKRD13A, ANKRD17, ANKRD22, ANKS1B, ANP32A, AOC3, AP1S1, AP3B1, AP3S1, AP5M1, APAF1, APBA3, APLF, APLP2, APOD, AQP3, ARCN1, ARHGAP19, ARHGAP32, ARHGAP35, ARHGAP5, ARHGDIB, ARHGEF12, ARRDC2, ART1, ASB15, ASIP, ATF3, ATG101, ATM, ATN1, ATP10D, ATP2B1, ATP5PB, ATP5PO, ATP7A, ATRIP, ATXN1, B2M, BHLHE40, BIRC5, BLZF1, BMP6, BNC2, BNIP2, BNIP3, BRIP1, BTG1, C17orf75, C1QB, C1orf50, C8orf33, C8orf76, C9orf85, CA8, CACNA1F, CADPS, CALCOCO1, CALD1, CALML4, CALN1, CAMKK2, CAND1, CAPN3, CASP1, CASP4, CBS, CCDC6, CCDC85A, CCDC85C, CCK, CCNA2, CCND3, CCPG1, CD163, CD1D, CDC23, CDC25A, CDC26, CDC27, CDCA7L, CDH1, CDH11, CDH13, CDH19, CDH23, CDHR2, CDK1, CDK13, CDK16, CDK6, CDON, CEACAM1, CELF2, CENPN, CENPT, CETN3, CFHR1, CFI, CHCHD6, CHIC1, CHML, CHST12, CIT, CIZ1, CKAP5, CKMT1A, CLDN10, CLDN12, CLDN9, CLEC4A, CLNS1A, CLTCL1, CLU, CNR1, CNTNAP1, CNTNAP2, COA6, COCH, COL10A1, COL16A1, COL18A1, COL2A1, COL6A1, COMMD10, COPA, COX4I2, COX7A1, CP, CPA3, CPB2, CPNE1, CPT1A, CRABP2, CREM, CROT, CRYZ, CSGALNACT1, CSNK1E, CSNK1G1, CSRP1, CSRP2, CTBS, CTIF, CTNNBIP1, CTSC, CTSS, CUL4A, CUL7, CXCL1, CXCL12, CXCL13, CXCL17, CXCL2, CYB561, CYB5A, CYB5R1, CYBRD1, CYFIP2, CYP1B1, CYP26B1, CYP2J2, DAB2, DBF4, DCAF6, DCBLD2, DCXR, DDAH1, DDC, DDI2, DDIT3, DDIT4, DDIT4L, DDO, DECR1, DENND10, DEPDC1, DGCR2, DKK1, DLG1, DLG5, DMC1, DMP1, DMXL1, DNAJA3, DNAJB5, DNAJC5, DNM2, DNMT3L, DOCK5, DOP1A, DPH2, DPPA4, DSTN, DUSP10, DUSP6, E2F2, E2F6, EBF2, ECHS1, ECM2, ECPAS, ECT2, EFNB3, EIF1AX, EIF2S1, EIF3B, EIF4H, ELAVL1, ELP2, EMC1, EMD, EMID1, EMP1, ENG, ENO2, ENPP1, EOMES, EPHB2, EPHX2, EPN2, EPOR, ERAL1, ERBB4, ERRFI1, ETS1, ETV5, EXOC5, EZH2, F11R, F2RL1, F3, FABP4, FAIM2, FAM222B, FAM234A, FAM53B, FANCI, FAP, FBXL7, FBXO41, FCGR1A, FEV, FGD6, FGF10, FGF14, FGF18, FGF19, FGF2, FGF5, FGFR1, FHL2, FICD, FKBP1A, FKBP9, FN1, FNIP2, FOLR1, FOLR2, FOXB2, FOXC1, FOXD3, FRS2, FUCA1, FUT8, FXYD5, G6PC2, GAB2, GABRA3, GABRB1, GAD1, GALNT3, GAPDH, GAREM1, GATA3, GATA6, GBP2, GCH1, GCLM, GDF15, GDNF, GFOD1, GHRHR, GHRL, GINM1, GIPC1, GJC1, GLRX, GNAL, GNG12, GNG2, GNL3, GNMT, GNPDA1, GPC1, GPC4, GPR35, GPRC5A, GPSM2, GRHPR, GRIK4, GRK6, GSPT2, GSTM4, GSTO1, GTF2B, GTF3C2, GTSE1, GUCY1A1, H1-1, H2AB1, H2AC21, H2AC6, H2BC12, H3C12, H4C12, H4C13, H6PD, HAGH, HARS2, HAT1, HBEGF, HBS1L, HCK, HDAC1, HDAC11, HEATR5B, HECA, HES6, HIBADH, HILPDA, HINT3, HIVEP3, HLA-E, HLX, HMGA1, HMGCR, HMMR, HMOX1, HOMER1, HOMER3, HPGD, HPS5, HRG, HS3ST3B1, HSP90AA1, HSPA12A, HSPD1, HSPE1, HTR4, HTRA3, ID2, IFIT1, IFITM2, IFNG, IFNGR1, IGF2, IGF2BP2, IGFBP4, IGFL1, IGFLR1, IL15RA, IL17F, IL1A, IL1RN, IL3RA, IL4R, IL7, IL7R, IMPA2, INSIG1, INSR, IQSEC2, IRAK3, IRF2, IRF3, ITGAL, ITGAX, ITPRID2, ITPRIPL2, IVNS1ABP, JAG1, JCHAIN, JMJD4, JPH1, JPH2, KCNK15, KCNMA1, KCNT2, KDELR2, KDM3A, KDM5B, KHDC3L, KIAA0825, KIF11, KIFAP3, KIT, KLF10, KLF12, KLF4, KLF6, KLHL23, KLRK1, KMT5A, KREMEN1, KRI1, KRT13, KRT15, KRT18, KRT19, KYNU, LAGE3, LAMB1, LAMP1, LAMP2, LAPTM5, LBH, LCAT, LDHB, LDOC1, LEF1, LELP1, LEPROT, LETM1, LGALS1, LGALS9, LGALSL, LGMN, LIF, LILRA1, LIMK2, LITAF, LLPH, LMAN1, LMNB1, LMO7, LPCAT3, LPIN1, LPL, LRBA, LUZP1, LY96, MAGEA4, MALL, MAMDC2, MAP1LC3A, MAP3K8, MAP4K4, MAPK1, MAPK12, MAPK3, MAPK8IP3, MAPKAP1, MAPRE2, MAPT, MARCKSL1, MARK3, MASP1, MAT2B, MBTPS1, MCM4, MCM8, MDFIC, MDH2, MED20, METAP1, METAP2, METTL2A, MFGE8, MGAT3, MGP, MINK1, MKI67, MLANA, MLLT6, MLNR, MLX, MMP1, MMP19, MORF4L1, MOXD1, MPHOSPH6, MPP1, MPZ, MROH1, MRPL35, MRPS21, MS4A10, MSH2, MSH6, MSL2, MSN, MT1B, MT1H, MTARC2, MTF2, MTHFR, MTIF2, MTPN, MUC17, MVD, MYC, MYH14, MYL9, NAALADL1, NABP1, NBEA, NCAPG, NCOA4, NCOA6, NDUFB5, NEK2, NEMF, NEUROG1, NFIA, NFIB, NHEJ1, NKTR, NLE1, NLRP4, NMD3, NOTCH3, NOX4, NPDC1, NPM1, NPY1R, NR1D1, NR1D2, NR2C2, NRG1, NRP1, NSG1, NUP107, NUP37, NUP88, NUSAP1, NXT1, OCIAD1, ODF2, ODR4, OGN, OLFML3, OR10Z1, OR2F1, OR2L2, OR6V1, OTUB2, P2RX4, P2RY1, PAICS, PAK6, PAQR5, PARP1, PARP9, PARVB, PAWR, PAX8, PAXBP1, PCGF1, PCID2, PCK1, PCLAF, PDE1A, PDE4D, PDE4DIP, PDE7A, PDGFRA, PDIA4, PDS5B, PDZD8, PEX5, PF4, PHF7, PIGX, PIK3CA, PIK3CD, PITRM1, PKDCC, PLA2G4A, PLA2G5, PLAUR, PLEKHA6, PLEKHA8, PLK4, PLP1, PMAIP1, PNMT, PODXL, POLR1B, POLR3G, POLR3K, POR, POSTN, POU2F3, PPA1, PPARG, PPDPF, PPP1R14A, PPP1R3D, PPP2CB, PPP2R5E, PRKAB1, PRKAB2, PRMT1, PROKR2, PRPF4, PRRC1, PRRC2A, PSD4, PSMA2, PSMB10, PSMB6, PSMC3, PSMC4, PSMD11, PSMD5, PSMF1, PSORS1C1, PSPH, PTGFR, PTGIR, PTMS, PTPN21, PTPRCAP, PTPRE, PTPRO, PUM2, PURB, QPCT, QPRT, RAB20, RAB4B, RABL6, RAC2, RAD54L, RAMP2, RAP1GAP2, RARRES1, RARRES2, RASGEF1A, RASIP1, RAX, RB1, RBFOX1, RBL1, RBM12, RBM5, RBM8A, RBMX, RBP1, RBX1, RCAN1, RCSD1, RECK, RECQL, REEP4, RELN, RER1, REX1BD, RGS2, RGS21, RGS4, RHAG, RHBDL1, RHOB, RHOBTB1, RHOBTB2, RHOBTB3, RIGI, RIT1, RLF, RMC1, RNF138, RNF181, RNF19B, ROBO1, RPA2, RPL22, RPL32, RPL35, RPL36, RPS10, RPS16, RPS27, RPS27A, RPS3, RPS6, RPS6KA3, RPS8, RRAS, RRS1, RSAD2, RSRC1, RSRP1, RUMY4, RUSC2, S100A6, S100A7, S1PR4, SAFB2, SANBR, SAP30, SAR1B, SART3, SC5D, SCARA3, SCARB2, SCG5, SCMH1, SCNN1A, SCUBE2, SDC1, SDF2L1, SDHB, SELENOP, SEMA4D, SERPINB3, SERPINE1, SERPINH1, SERPINI1, SET, SFI1, SFMBT2, SGK1, SGO1, SGO2, SGPL1, SGPP2, SH2D3C, SH3BP2, SH3GL3, SKP1, SKP2, SLC16A6, SLC19A1, SLC22A23, SLC25A11, SLC25A19, SLC25A3, SLC30A10, SLC31A2, SLC33A2, SLC35D1, SLC38A2, SLC39A4, SLC39A7, SLC39A8, SLC4A11, SLC6A8, SLC7A3, SLIT1, SLMAP, SMARCB1, SMC1A, SMC2, SMOC1, SMURF1, SNAPC1, SNRNP40, SNRPD2, SNRPG, SNX1, SNX27, SNX3, SNX6, SNX7, SON, SOX14, SOX18, SOX4, SPAG17, SPARC, SPATS2, SPATS2L, SPDYA, SPECC1, SPINT1, SPRY2, SQLE, SRPRA, SRR, SRSF3, SRSF4, SSBP2, ST3GAL1, ST8SIA4, STAT3, STAT5A, STAT6, STAU1, STXBP6, SULF1, SULT1A1, SUSD4, SV2B, SYNCRIP, SYNE2, SYNPO2, SYT10, SYTL3, TAP1, TBC1D16, TBC1D2, TBL1X, TCF20, TCF7, TDO2, TERF2IP, TES, TFAP2A, TFEC, TFPI, TGFB2, TGFBR1, TGOLN2, THSD7A, TIFAB, TIGD5, TIPARP, TJP3, TK1, TK2, TLE2, TLK1, TLR10, TMCC2, TMEM167A, TMEM184B, TMEM255A, TMEM50B, TMEM59, TMF1, TMPO, TNFAIP3, TNFRSF19, TNFRSF8, TNIP1, TNNC2, TNNT3, TOB1, TOP2A, TOX, TP53INP1, TP53INP2, TPBG, TPI1, TPMT, TPST1, TPST2, TRAPPC10, TREM1, TREX1, TRIM23, TRIM38, TSC22D3, TSHR, TSLIG1, TSR1, TTK, TUBA4A, TUBB, TUBB2A, TUBG1, TXNRD3, UBAC1, UBC, UBE2C, UBE2K, UBE2M, UBE2V2, UCP2, UFD1, UMOD, UPF2, USO1, USP1, USP18, USP25, VASH1, VBP1, VCL, VEGFA, VIL1, VLDLR, VMP1, VPS37B, VPS4A, WDR75, WDSUB1, WIPF1, WIPF2, WIPI1, WNT9A, XK, XPO7, YWHAG, YWHAH, ZBTB21, ZBTB38, ZCCHC14, ZG16, ZIC2, ZMYM2, ZNF331, ZNF565, ZNF568, ZNF615, ZNF804A, ZNF814, ZWINT

Column: ADVS-8-2101458-s006.xlsx-S_Table_8_1_TCGA-Unnamed_124
Caption: Supporting Table 8.1  Click here for additional data file
Genes (911): AATF, ABCA1, ABCB1, ABCG1, ABHD10, ABI2, ABLIM3, ABRACL, ACAN, ACAP1, ACP5, ACTA1, ACTG1, ACTL6B, ACYP2, ADA, ADAM10, ADCY4, ADNP, ADRA1B, AFF4, AFM, AGAP1, AGPAT3, AGRN, AHCYL2, AHI1, AHNAK, AKAP1, AKR7A3, ALDH1A1, ALDH2, ALKAL1, AMD1, AMN, ANAPC15, ANGPT2, ANKRD42, ANKRD53, ANXA5, ANXA9, AP2S1, APIP, APOE, APOM, APPL2, APTX, AQP3, AQP8, ARC, ARF6, ARFGEF3, ARHGAP29, ARL3, ASB12, ASNS, ATF2, ATF3, ATF4, ATP13A3, ATP1B3, ATP2A2, ATP7A, ATP8A2, ATR, ATXN1, AUH, AURKA, AVPI1, B4GALT1, B4GALT5, B4GALT7, BAIAP2L1, BBC3, BBS10, BCAM, BCL11B, BEX1, BEX3, BGN, BHLHE41, BMF, BMP4, BNIP2, BPGM, CA12, CACNA1E, CACNA1G, CACNA1S, CALM1, CALR, CAPZA2, CATSPER2, CATSPERB, CAVIN1, CAVIN2, CCL16, CCND2, CCNE1, CCT4, CD200, CD300LG, CD33, CD48, CD55, CD58, CD70, CD80, CD83, CDC25B, CDC42, CDC6, CDCA7L, CDH8, CDK1, CDK19, CDK4, CDKN2A, CEBPB, CENPF, CENPV, CEP68, CHCHD3, CHEK1, CHMP7, CHPT1, CHRNA4, CHRNA5, CISH, CITED1, CKS2, CLCA4, CLCN7, CLDN10, CLDN8, CLEC12B, CLEC3B, CLIC1, CLOCK, CLYBL, CMC4, CMPK2, CNR2, COL2A1, COL3A1, COL4A1, COLEC12, COMMD7, COPS8, COX7A2, COX7C, COXFA4L2, COXFA4L3, CP, CPA2, CPEB2, CRABP2, CRACR2B, CRAMP1, CREB3L1, CRISP3, CRYL1, CSGALNACT1, CSPP1, CSTA, CUL1, CXCL10, CXCR1, CYB561, CYFIP2, CYP51A1, DBF4, DDR1, DDX23, DEGS2, DENND10, DHX40, DHX9, DLG4, DNA2, DNAJC16, DNAJC30, DOK1, DPF3, DSC3, DSG2, DTX4, DYNC1LI2, DYRK2, E2F5, E2F8, ECE1, EDEM1, EEA1, EIF1B, EIF2AK2, EIF4EBP1, EIF5A, ELAPOR1, ELF5, ELK3, ELL, ELOC, EMC4, ENO2, EPHA8, EPHX3, EPRS1, ERBB2, ESM1, ESR1, ESRRG, ETAA1, ETFB, EXOSC6, F11R, F12, F2R, F9, FAHD2A, FAM124A, FAM131A, FAM20A, FAM43A, FAM86B1, FARP1, FBLIM1, FBXO2, FBXO25, FBXO41, FBXO9, FCER1A, FCER2, FCHO2, FGD2, FGF16, FGF17, FGF2, FGF22, FKBP11, FKBP2, FKBP3, FKTN, FLNA, FMO1, FOLR1, FOS, FOXF2, FOXM1, FOXR2, FXYD3, FXYD5, FZD1, G6PC2, GAB1, GABARAP, GABRA4, GADD45B, GALC, GALNT1, GALNT10, GAS2L2, GATA4, GBP1, GCDH, GCSH, GDNF, GEM, GEMIN6, GFRA1, GFRA2, GGT6, GHRHR, GHSR, GINS2, GIT2, GJB6, GLB1, GLIPR2, GLRX, GM2A, GNA13, GNAI1, GNB1L, GNB4, GNG7, GNS, GOT1, GPD1L, GPD2, GPR39, GPRC5B, GRAMD1C, GRAMD4, GRB10, GRB2, GRIK5, GRPEL1, GSTA4, GTF2B, GTSE1, H1-0, H2AZ1, H3-3B, H3-5, H4C11, H4C14, H4C8, HAAO, HAVCR2, HDAC3, HDAC9, HEG1, HESX1, HEXIM2, HIBADH, HIPK1, HIVEP1, HLA-DOB, HMGB2, HMGB3, HMGN3, HNRNPD, HNRNPH2, HOOK1, HOXA10, HOXA7, HOXB9, HOXD13, HOXD8, HPDL, HPGD, HRAS, HS1BP3, HS3ST3A1, HSD17B11, HSD17B3, HSD17B4, HSP90B1, HSPA1L, HSPA2, HSPA8, HSPB8, HSPE1, HTR5A, HTRA1, HUS1, HYAL1, IDI1, IDO1, IDUA, IER3, IFI16, IFI27, IFITM1, IFNGR1, IFNGR2, IGF1, IGFBP7, IL13, IL17RB, IL1B, IL1R1, IL1RAP, IL36G, IL5, ILF3, IMMP2L, IMMT, INHBC, INPP4B, INPPL1, INSYN1, IQSEC2, IRAK1, IRF5, IRF6, IRF7, IRS2, ITGA3, ITGA5, ITGAM, ITGB4, ITGB7, ITPA, ITPRID2, JCHAIN, JMY, JUN, KANK2, KCNA5, KCNE4, KCNMA1, KCNN4, KCTD15, KCTD4, KDR, KHSRP, KIAA0319L, KIF11, KIF14, KIF22, KITLG, KLF1, KLF10, KLF7, KLF9, KLHDC2, KLHL2, KLHL22, KLRC2, KLRC4, KRT14, KRT6A, LAMA5, LBH, LCP1, LFNG, LGALSL, LHCGR, LIMA1, LIMK1, LMNA, LNPK, LOXL2, LPCAT4, LRIG1, LTB, LZTR1, MACROD2, MAD2L2, MAGEH1, MAGOHB, MAN2B1, MAN2C1, MAOA, MAP1A, MAP3K11, MAP4K1, MAPK1, MAPK7, MAPK9, MAPRE2, MARVELD3, MB21D2, MBD4, MBLAC2, MBOAT1, MCCC2, MCM4, MCM6, MCM8, ME1, ME3, MED28, MEP1B, MGAT5, MGP, MICAL3, MICB, MIX23, MKNK2, MLIP, MND1, MOBP, MPHOSPH6, MPL, MPZ, MRPL16, MSI2, MSL3, MT-ND1, MT-ND3, MT1A, MTAP, MTOR, MTPAP, MUC1, MUC19, MUC5AC, MYB, MYBL2, MYBPH, MYC, MYD88, MYH11, MYL6, MYL9, MYO1G, MYO6, MZT2B, NADSYN1, NAGLU, NANOG, NASP, NBPF10, NCAPG2, NCF1, NCOR1, NDC80, NDE1, NDRG4, NDUFA1, NDUFA5, NDUFV1, NECAB1, NECAB2, NECTIN2, NEDD8, NEK2, NEK4, NFAT5, NFKBIB, NFU1, NHERF2, NIPBL, NIPSNAP1, NLN, NMB, NMS, NOCT, NOL11, NOP2, NOS2, NPC2, NPM1, NPY2R, NR3C1, NRXN2, NT5DC2, NTF4, NUDCD1, NUDT9, NUMA1, NUP133, NUP43, NUP85, NUPR1, NXF1, NXPH2, OAF, OAS1, OAS2, OR2B6, OR6K6, OR6Q1, ORC5, OSGIN2, OSR1, P2RY2, PADI2, PAK1, PAM16, PAPSS2, PAQR7, PARVA, PAWR, PBX1, PCCA, PCDH19, PCSK9, PCYT2, PDCD6IP, PDE3B, PDE6H, PDGFB, PDGFRA, PDGFRB, PDIA5, PDLIM1, PDP1, PENK, PER2, PET100, PEX1, PFAS, PFDN4, PFN1, PGD, PGM3, PHF1, PHF10, PHGDH, PICALM, PICK1, PID1, PIGM, PIK3C2B, PIK3CA, PIK3CB, PINX1, PKHD1, PLA2G10, PLAC8, PLAUR, PLCB3, PLD1, PLEKHA7, PLSCR1, PLXNC1, POC1B, PODXL, POLD1, POLR2J2, POLR3GL, POMGNT1, POMZP3, PPA2, PPDPF, PPP1CA, PPP2CA, PPP2R3A, PPP3CB, PPP4R3B, PPP6C, PRIM2, PRKAR1A, PRKRA, PRMT3, PRUNE2, PSAP, PSD3, PSIP1, PSMA1, PSMA3, PSMB4, PSMC1, PSMC4, PSMD14, PSMD7, PSME3, PSRC1, PTBP1, PTGER2, PTGER4, PTGIS, PTH1R, PTOV1, PTPRD, PTPRJ, PTPRN, PXDN, PYGB, RAB2A, RAB5A, RAB7A, RAB9A, RAC1, RAD50, RAF1, RANBP1, RAPH1, RBFOX2, RBM38, RCAN1, RCBTB2, RECQL, REEP1, REEP5, REL, RERE, RFC2, RFTN1, RFX4, RFXANK, RGS16, RGS6, RHBDD3, RHBDF2, RHO, RHOBTB1, RIPK2, RLIG1, RMI1, RND3, RNF151, RNPEP, ROS1, RPP25L, RPS11, RPS17, RPS27A, RPS6KA1, RPS9, RPUSD2, RRM1, RRM2, RRM2B, RSRC2, RTF2, RUNX1T1, RUSC2, RUVBL1, RYR2, S100A13, SACK1B, SACK1F, SAMHD1, SAP30BP, SAT1, SAT2, SATB1, SAXO6, SCNN1A, SCPEP1, SDCBP, SDHC, SDHD, SEC22B, SEC23IP, SENP2, SERPINB1, SERPINE1, SERPINH1, SETD7, SFRP4, SFXN1, SFXN3, SGK1, SH3RF1, SHOX2, SIN3A, SIPA1L1, SIRPA, SKIC8, SKIL, SKP1, SKP2, SLAMF8, SLAMF9, SLC14A2, SLC16A1, SLC16A5, SLC17A3, SLC19A1, SLC1A2, SLC1A4, SLC20A1, SLC25A12, SLC2A12, SLC2A3, SLC32A1, SLC35B2, SLC3A2, SLC41A2, SLC43A1, SLC46A3, SLC48A1, SLC4A4, SLC5A3, SLC5A5, SLC66A3, SLIT1, SLIT2, SMAD3, SMAD4, SMARCB1, SMARCC1, SMC4, SMO, SMOC2, SMOX, SMTN, SNAPC2, SNAPC3, SNRPA1, SNRPD3, SNX24, SOS1, SP100, SPARC, SPATS2, SPDEF, SPG7, SPOCK2, SPRR2G, SRGAP3, SRSF10, SRSF5, SRSF7, SSR1, SSR4, ST13, ST18, ST6GALNAC2, STARD7, STC2, STK17A, STK17B, STK24, STOM, STX8, SULF2, SVEP1, SYNC, SYTL1, TACSTD2, TAF10, TAF4, TAF4B, TASP1, TBC1D10C, TCEA1, TCEAL1, TCEAL3, TCF25, TCF7L1, TCP1, TELO2, TERT, TEX2, TGFB1, TGFBI, TGFBR2, TGFBR3, TGM2, THRB, TIMP2, TIMP3, TJP3, TK1, TKT, TLE3, TLR2, TM4SF1, TMEM107, TMEM163, TMEM220, TMEM38B, TMEM51, TMEM74B, TMEM8B, TMEM97, TMPO, TMX1, TNFRSF17, TNFRSF25, TNFSF11, TNNT1, TNS3, TOX4, TP53, TP53INP1, TP53INP2, TP73, TPD52, TPI1, TPM1, TPRKB, TRADD, TRAIP, TRAM2, TRD, TRH, TRIB3, TRIM2, TSLIG3B, TSPAN33, TTC1, TTC7B, TUBB2B, TWIST1, TXNIP, TXNRD2, TYROBP, UBB, UBE2D2, UBL4A, UNG, UPK3B, UPP1, USB1, USP15, UTP25, VASH1, VASN, VCAM1, VCAN, VCL, VCX2, VOPP1, VRK1, VWA5A, WDR3, WDR41, WDR74, WNK4, XBP1, XIRP1, XRCC5, YEATS4, YIPF3, YPEL5, YWHAB, ZBTB16, ZBTB43, ZC3HAV1, ZFAND6, ZFP36, ZFP36L1, ZFYVE27, ZIC1, ZMAT2, ZNF148, ZNF260, ZNF493, ZNF506, ZNF583, ZNF787, ZNF83, ZWINT
